Paper: PMC9417686
Source: Rummagene, which extracts columns of genes from supplementary tables. Genes are given as human symbols even where the study used another organism, and not in the table's order.

Column: NA-003-D1NA00438G.nxml--Recipe
Caption: with different ratios and with a low monomer concentration of 1% as shown in **Table 2**  Recipes for the surfactant type effect on the PS sphere sizePVPSP0SP1SP2SP3SP4SP5SP6Temperature 70 °C, water 125 ml; styrene: 1%; KPS: 2% of styrene
Genes (6): SP1 SP2 SP3 SP4 SP5 SP6
